Source: Rummagene, which extracts columns of genes from supplementary tables. Genes are given as human symbols even where the study used another organism, and not in the table's order.

Genes (13): APAF1 BECN1 BIRC2 CD40LG CTSS CYLD DENND4A FOXI1 JPH3 NOL3 S100A7A TNF XIAP
Column: marinedrugs-20-00350.nxml--Symbol
Caption: t-test p value < 0.05. Both differentially up-regulated and down-regulated genes are reported in **Table 1**  Transcriptional modulation of genes involved in human cell death signaling pathways in treated A2058 cells. Gene transcription is not considered affected by compound treatment if fold regulation is in the range ± 2APAF1JPH3TNFDENND4AS100A7ABECN1CYLDCTSSXIAPNOL3FOXI1BIRC2CD40LG

Paper: PMC9227539
